Source: Rummagene, which extracts columns of genes from supplementary tables. Genes are given as human symbols even where the study used another organism, and not in the table's order.

Genes (66): ZNF362 CDC42BPA CHD8 PCNX1 STAMBP UBR2 GPR176 PAN2 SRSF6 CHMP2A FAU SGSM2 BBS1 SARM1 CACNA1D RGL2 MED30 GPR26 STAT2 CHD3 NIF3L1 NFS1 TMEM239 MYO19 MT2A ITSN2 CD1D SHANK1 TMEM106C SMYD5 DMPK ZNF827 CALCR SUPT16H MCRS1 CRLF2 PCDHGA12 DPY19L3 WDR73 DSEL ARID1A RNF17 SERPINI1 RPL24 MPST KAT6A TTLL9 KMT2A ATXN2 INPP5K SLC9A5 JPH4 CDKN1B COQ7 BLOC1S3 ZNF560 LRIG2 MT1X RIMBP2 ACE MIER2 RBMX IPO8 KCNQ2 SCRN1 TRAPPC1
Column: 41380_2026_3646_MOESM4_ESM.xlsx-P0_Male_HM-HGNC_symbol

Genes (6): CES5A CHD8 POLR3C MYL11 VRK3 POMK
Column: 41380_2026_3646_MOESM4_ESM.xlsx-P0_Female_HT-HGNC_symbol

Genes (45): RABGGTA CZIB PCDHGA9 NIF3L1 DZIP1 TRIM35 CCDC9 RNF17 DNAJC4 PCDHA3 CDKN1B PCDHGA11 NKIRAS2 TRAPPC5 GPR176 CDC42BPA CHD8 TMEM209 VRK3 TRIM39 PSMA3 JAK3 PAN2 CHD3 PNISR RGS6 RIMBP2 SCRN1 SHROOM3 POMK MPST PCDHGA12 SLC9A5 CXorf49B JPH4 MCRS1 SHC4 CSAD SHANK1 BBIP1 INTS12 ZCWPW1 CACNA1D GPAT2 RBMX
Column: 41380_2026_3646_MOESM4_ESM.xlsx-P0_Female_HM-HGNC_symbol

Genes (144): SCRN1 GRM4 CHRNB2 CDH15 FKBP8 GAA PPM1E PBX3 TMEM179 LARP4 DDX3Y LRRN2 PTPA PALM AMBRA1 GNG7 IGF1 TBC1D16 HDAC9 WWP1 ZRANB2 GNG4 HOMER3 SACM1L EOMES PHYHIP BTBD2 AGAP3 SEMA3C ZEB2 TFAP2C SCAMP1 FAM169A MEIS2 PITPNM1 COX4I1 EHMT2 SNRPN SP7 GDAP1L1 CHCHD10 DLK1 AP2A2 PBX1 CDHR1 CAND2 GCNT1 ABI3BP LGR6 MTCH1 KCNJ3 ADAMTS19 TSHZ1 TH MFSD12 APC2 DMWD PIK3C2A APPL1 LGR5 LNPK NEURL1 CDK17 KCNB2 TMCC2 EHD1 EEF2 IGSF8 FAM171A2 SHISA3 SLCO5A1 ATP9A RASA2 USP11 EML5 KIRREL3 OSBPL8 PIP5K1C FRZB MTFP1 PPP1R9B OGDHL SYT6 CHD8 SRSF10 NMB PPM1J UBC ITIH3 SLC4A10 KPTN CLPTM1 TRDN DCX TASOR STXBP6 RBMX SP8 DEPTOR SRCIN1 SALL3 CTSB LRRC4B JPH3 GSTM5 EPHA5 PACSIN2 ALDOC NRIP3 CADM3 PTPRO PPFIBP1 JPH4 IGSF21 EPHB1 VAT1 MPND ATP13A3 PDZD4 ST3GAL2 TMEM14A FAM171B SCGN ST6GALNAC4 SLC25A23 PATZ1 DPYSL4 ORAI2 ZC3H12B PPFIA4 SLC68A1 LZTFL1 TBX21 DLX1 HEY2 ZBTB41 KLHL26 FRMD7 SPARC SYNPR SLC4A7 CPNE4 RHEB RNF220
Column: 41380_2026_3646_MOESM4_ESM.xlsx-P25_Male_HT-HGNC_symbol

Genes (197): HSPBP1 CHRM2 WFS1 ACOT8 DLX1 CHRNB2 PPM1E EEF2 CSF2RA DDX3Y GIGYF1 ZEB2 CASZ1 EGFL6 MPZL2 SEMA4G UBE2A SLC39A2 ALDH2 SLC8A2 SLC25A23 LGR5 KIRREL3 SNRPN TMEM260 CDK5RAP3 MAZ PRKCI ZNF865 SFXN1 ABCE1 SLC16A2 FKRP ZNF362 ZNF580 PPFIBP1 SYNGR3 ATXN7 TMEM132E ABCA5 CCDC163 DPYSL4 KRABD3 DDHD1 BZW1 TMEM50A MAPK7 CBFB INIP ZBTB40 TRDN EEA1 MMACHC TTC5 KIFC2 DDX39B MEX3C MPND SUPT16H EEF1A1 RNFT1 DMAC2 EFEMP1 OSBPL8 YDJC SHISA3 CTSB EIF5A2 SIRT3 CPT1C CAND2 EAF1 JPH3 ITFG2 LZTFL1 GDAP1L1 EPN1 SLC68A1 SHC2 TAF9 EOMES KCNB2 CSAD SCGN KPTN GABPA DMXL1 TNPO1 RLBP1 SALL3 CHD8 STXBP6 NAA50 CHML CAB39 WARS2 RNF5 EPHB1 CLIP4 ST3GAL2 PHACTR1 IGSF8 MTCH1 GAA PIK3C2A EBF4 BCL2 MORN4 SEMA3E TSLIG3C PATZ1 BTBD2 DUSP26 BMPR2 MTFP1 HEXIM1 APPL1 RO60 DENND5B MINAR2 ANKRD42 MEIS2 FLYWCH2 FKBP8 ORAI2 ZNF490 DMWD ATP13A3 MMRN2 WWP1 HSPA4L FLOT1 LARP4 SYNPR EDEM3 ATP9A SLC4A7 TSHZ1 ZBTB45 OGDHL PNCK GUK1 SACM1L ITIH3 PHC1 EHMT2 NPHP1 ENDOV PDS5A CGGBP1 PTBP3 USP11 GCNT1 ABHD8 ATP6V0C ARL2 SFMBT2 TTBK2 ALDH3B1 IDI1 PANK3 NRIP3 PARVA SCRN1 DEAF1 SP8 GALNT6 NAA30 BICC1 ACBD5 AS3MT GNG3 BSCL2 PAG1 KLHL28 DUS3L DDO PPFIA4 ZBTB41 PUM3 RNF220 FRMD7 LRRC4B MRI1 PTOV1 ZNF205 SYNCRIP PCCB MFSD8 PANX2 TMEM14A KLHL26 ABTB1 FYRD1 COQ2 LHPP RRM1
Column: 41380_2026_3646_MOESM4_ESM.xlsx-P25_Male_HM-HGNC_symbol

Genes (15): SLX4IP DUS3L SH2D1A USP11 PPFIBP1 GUK1 SEMA3E MBD3 SBF1 MDH2 BICD1 SORBS1 PTAR1 EEF2 GALNT6
Column: 41380_2026_3646_MOESM4_ESM.xlsx-P25_Female_HT-HGNC_symbol

Genes (119): CCDC163 GALNT6 DUSP3 RTKN2 TRIM39 ZBTB40 TAF3 CD59 TMPRSS5 USP11 ERMARD ID4 CIDEB CYP11A1 MCM6 UNC119B AGPAT4 PAN2 CD6 DUS3L RNF17 RASSF4 LYRM7 PCYOX1 SCN2B KATNAL2 TRIM35 SCRN1 OBSCN RGS19 HAT1 PLIN3 CTSB MYH6 RBMS2 TEX14 EID1 ALDH3B1 MPZL3 CYP3A7-CYP3A51P CRLF2 SDF4 MFSD8 CDKN1C C5orf63 GPX6 SCD DDX39B GPAT2 DZIP1 RLBP1 CCNB1IP1 ITGB4 SRBD1 CSAD HNRNPAB DCAKD APLN TAOK2 DNAJC4 TMEM50A PLCG1 CHD8 SREK1 TMEM260 OARD1 PRUNE2 AS3MT WASHC3 OGDHL OTUD5 ST3GAL2 HMGCLL1 DDB2 CUX2 FERMT1 ANGPTL6 RNF34 AKAP8L C1orf198 TRAPPC1 RTL1 DHX34 BLM CDK5RAP3 TTC12 SLC25A23 TTC5 DMP1 SEMA3E MAN2C1 SCARA5 LAPTM4B LARP7 MAD2L1 HEXIM1 ZBTB45 ORAI2 TIPRL SERPINA3 PUM3 LTBP2 EGFL6 PCCB ARL2 COQ7 MLH3 KRABD3 PARVA DSN1 TMEM106C DAAM2 DDO SFXN1 PITPNA TF PKM ASTE1 EEF1A1
Column: 41380_2026_3646_MOESM4_ESM.xlsx-P25_Female_HM-HGNC_symbol

Genes (323): DNAJB1 HNRNPH1 HMGB3 CDK5RAP3 BCL2 ID1 RAB3D VPS37A SHKBP1 SOCS6 FNDC10 DELE1 CACNB1 SCRT2 BAG3 BCL2L1 STK40 RILPL1 HSPA1A RSRP1 IRS2 ETV5 ENC1 GFOD1 MRPS6 GRIN2C JDP2 TNFRSF25 GIGYF1 HSPA5 TMEM263 PLEKHM1 BANP TIAM1 ZNF205 MAP2K3 JMJD6 AHSA1 EPB41L5 SAT2 DNASE1L2 ORAI2 CACYBP IDUA OSBPL8 DNAJB4 PIP4P1 PTP4A1 MAMLD1 CDC42BPB ZSCAN22 CRYAB PWWP3B ATP11B ITGA10 ARID5B PPTC7 CC2D2A MANF SMYD5 VMAC BHLHE40 UBE2B LURAP1L ZKSCAN2 MAP3K6 L3MBTL1 WNT4 MKKS HACL2 PCCB PDIA6 JCAD UBQLN1 DCAF7 P4HA1 LHFPL4 HSPD1 BDNF HSPA1B JOSD1 DUS3L PSME4 CCDC134 IPPK CTTNBP2 HES6 EFHD2 LCA5 ITFG2 CLINT1 CRELD2 ANKRD33B KIAA0408 DOK3 NOSTRIN RUNDC1 EOMES PKD2L1 DNAJA1 DUSP14 SEC23IP TENT5A TSGA10 P4HA2 USP37 ZBTB2 TJP1 GNPNAT1 PTGES3 INTS12 MAPK11 CALR MAP3K21 PDIA4 IST1 LRRK2 IVNS1ABP STK4 VGF EML2 CHORDC1 ZBTB40 TSPAN13 ZNF706 MAP6 CDH24 SERINC2 PRKAB1 CAMK1G RECK OSTC KMT5A GABPA MCL1 FAR1 CDON RTEL1 DEDD2 SYNGAP1 PER2 HERPUD1 ZNF512B SREBF1 EGR3 SRSF3 IGSF9B MBTPS1 BPNT1 HNRNPA2B1 MINAR2 FKBP4 HSPA8 ZNF865 CREB5 ING3 TRA2A PPID PPHLN1 ELOVL6 SYVN1 SERPINH1 NRDE2 PANX2 SPRY4 MYBPC3 EBF4 KRABD3 HSPB1 IPO9 MFHAS1 SLC25A23 SMG5 RHOBTB2 SLC5A3 CC2D1B TPM4 HOOK3 TOX4 XPC CDC14C TCTA ZNF324B TXLNA ZNF397 KDM5C DDX3X PDP1 P2RX4 SDF2L1 TIPIN REPIN1 NMT2 CYS1 ROCK2 TRIB2 CAND2 KCNK1 USP11 RASL10A XBP1 HDX PRDM2 SGSM1 SPRED1 IGF2R BTAF1 SPATA7 OTUB2 SLC6A6 LZTFL1 ZBTB45 CRK NDEL1 MTERF3 PRRC1 CHKA SUGP1 PTPN9 TOP1 TACC1 AOX1 BICD2 NPTX2 CBFA2T3 CDH15 FXR1 RANBP9 HPS1 CANX SYNPO LTN1 ANKRD13C STIP1 MAN2B2 JAK2 AMD1 GTPBP2 UBE2W CCDC117 ZKSCAN3 ORC4 MYH7B MYH3 HYOU1 SHC2 DYNLL1 DNM1L AHDC1 SH3GL1 ZNF346 SNAP29 DNAJB11 RHOA TEX2 KDM7A MXD1 SPACA6 PDGFB CDKN1A MMS19 PDGFRB XPO1 NUP210 ZNF852 KRIT1 DTYMK GCNT1 DNAJA4 KBTBD7 DPF2 NAA50 MSH3 NCBP2L ARGLU1 ZNF316 EIF1B RIGI ZNF436 DNAJB5 LCA5L MAP3K13 TNIK NUS1 ZDHHC5 HSPH1 PRPF40B SPRED2 BCL6 TFRC PIM2 IRF9 PPP1R15B HNRNPF ZSCAN25 THBD INKA2 KLHL28 CDC73 PDCD11 MLEC NEK9 HOMER1 IER5 MGAT4A PDIA3 SLC4A3 GPR3 KMT5C RIMS4 CX3CL1 MAT2A DNAJC3 CCDC85A HNRNPDL WEE1 KCNF1 ZNFX1 SLC39A2 DUSP4 MTCL2 HIRA TMSB15B
Column: 41380_2026_3646_MOESM4_ESM.xlsx-P56_Male_HT-HGNC_symbol

Genes (323): SLC36A4 ISY1-RAB43 LEMD1 ST3GAL2 METTL21A METTL23 MAMDC4 NBL1 CCDC61 LHFPL4 B2M SPAAR IGF2R SPOCK2 NPNT DTX3 SLC4A3 FANCC PWP2 ARL13B ATPAF1 TMEM144 SHC2 SRP72 CDH2 PCDHGA11 SUPT16H PITPNM3 RBMX OSGEP WNT10A BOLA1 NUDT2 TAF9 FRMPD3 TRPT1 PTRHD1 ZNF23 CD59 DUS3L TMEM250 SRD5A1 CIT DSN1 KISS1R TP53 CACNA2D2 ROBO3 PANX2 PYROXD2 HEXIM1 BAG6 PROCA1 RAD51D MFSD8 INTS12 CELF3 FBXL15 CDH24 APOE DPYSL5 PRELID3B VRK3 CHD3 RLBP1 CHDH TEN1 CLSTN2 TRAPPC1 MFGE8 NTSR2 AS3MT RTKN2 PDCD6 KIDINS220 TET2 PCYOX1 TMEM14A GBA2 TMEM209 ZNF362 HES6 SLC25A23 KSR2 RBM39 STOML1 GIGYF1 DHX34 PNCK GABPA GTF2I SCN2B GNL3L KNDC1 SMYD5 QDPR DNAI7 SEZ6L2 SCRN1 CHMP2A PAN2 CAND2 RECK MCRS1 ALDH1L1 PRMT1 CLCN6 ATP23 GAA PLXNB3 PRDX6 CCDC163 ANGPTL6 AASS ITGB4 ECI2 CDNF ILF3 ZNF827 MPZL3 KRABD3 SPOCK1 MPST ABCB10 EFS PSMG4 HEY1 SPOP CLU SLC39A2 LYPD1 ORAI2 IGLON5 KLHL33 H2AC25 OGT SEMA4G PHF21B SOD2 PCDHGA9 CDK5RAP3 H2AZ1 ADGRL1 FYCO1 CDKN1B CHEK2 AP1M2 CAMTA2 APBA1 DUSP3 LTBP2 CHD8 ERMARD CDS2 LMTK3 TCAP PRMT3 CDC14C ZCCHC3 HSDL2 L3MBTL1 DPM3 MAD2L1 ENTPD4 SYNGR3 FAM151B LMAN2L NCKAP5L PHC1 PARVA OCEL1 PCNA CRLF2 WASHC3 ATP5F1C GNG3 MMRN2 MAN2C1 TSPAN3 ANAPC11 GLRA3 USP11 TCEAL3 WEE1 DDHD1 NFIC PRUNE2 PCDH15 WHRN IL33 HMGB3 PACS2 CC2D2A CSAD ZNF638 CUX1 ST7L SCD PLEKHB2 GFAP SLC44A1 CARTPT ARL2 NMRAL1 GALNT6 RIGI TXNRD3 PKD2L1 CCK CNNM2 DMP1 SLC45A1 ZHX2 SCRN3 ZNF124 MMACHC ZNF512B CDC42BPA ACOT13 FBXO33 ARMCX4 SLC8A3 TMEM260 TNFRSF18 DZIP1 MINAR2 ZDHHC15 ADI1 BOK CACNB3 PEX11A ZMAT5 CGN CSF2RA CBFB EXD1 NAT9 GPX3 MYH6 PTPRM DDX39B ATP6V1C1 GLTP ASNSD1 TCP11L1 TTC3 TRIM35 CIDEB ARHGAP23 STX16 CDK9 ATP6V1E1 EPB41L5 TAF9B PPME1 TUG1 LRRC9 B3GNT2 NASP PCDHGA10 LATS1 CHCHD6 PATZ1 LXN OARD1 CCDC149 DRC3 EBF4 PIGS MGME1 ATXN2 MTFP1 TRIM17 TRIM39 RNF5 AKAP8L DNAJC4 TP53INP2 AGGF1 NCOA4 RAD9B CARMIL3 ZNF852 MRPS33 INO80 TMEM50A COPG1 HJURP PRSS36 GPAT2 PDLIM7 LSM8 ABCA7 DDO SLC38A3 CD164L2 CXCL14 CUX2 WARS2 UQCR10 PSMB5 HNRNPL SLC75A1 CCNB1IP1 RAD51 PNPLA6 PPP2R3B RGL2 LAG3 TRO G6PC3 PCDHGA8 ITFG2 ECSIT CDC45 UNC119B METTL4 CPSF7 RABGGTA TNNC1 GAL3ST3 ZBTB45 GMPR2
Column: 41380_2026_3646_MOESM4_ESM.xlsx-P56_Male_HM-HGNC_symbol

Genes (28): CHD8 CC2D1A SUPT16H SLC22A17 PARVA SLC60A1 GFRA4 IGSF8 ZNF574 HK1 SHARPIN NTSR2 ENO1 GPI METTL17 PPP1R3E INCENP NDOR1 BHLHE40 TMEM132A GRINA TRIM40 DAB1 GRM2 MAN2B2 ACKR1 EEF1A2 IMPDH1
Column: 41380_2026_3646_MOESM4_ESM.xlsx-P56_Female_HT-HGNC_symbol

Genes (523): PMM1 JMJD4 FRZB SPOCK1 GRINA DRC3 LCP1 STON1-GTF2A1L LITAF PRDX6 CACNB3 GADD45B GLRA1 DCTN6 FBXW9 ZNF428 C6orf136 CLU SLC25A22 GABARAPL2 NRBP1 CD38 CANT1 JAK3 CUL7 NCDN JOSD2 HBA2 COX5A TSPAN33 PLCL1 COL1A2 JAM2 RUSC1 PRLR IL1RAP MLF2 NAPA ACAP2 FASTK CBX8 CTXN1 RDX KIF3C IMPDH1 TRAPPC9 DCTN3 PC CSF2RA LIN7C DUS3L TMC7 SUPT16H SCRN3 COLEC12 CEP63 TBC1D16 MANSC1 RABAC1 KLHL33 SENP5 C19orf25 PURB TRO LTBR SREK1 SLC60A1 RBM39 COX4I1 H2AZ1 RICTOR MED12 KIF26B FKTN ZNF362 SNCB ONECUT2 NAT9 RECK PARVA DCAKD NSF AP3M2 UBE3A ANAPC11 DHX34 EIF6 ACACA EFHD2 CRLF1 WDR1 CSNK1A1 DDB2 RAB11B TEN1 TMEM132A LTBP2 ASS1 MPDU1 SAE1 EFCAB13 NFKBIE TMEM240 SHMT2 MTMR2 DMP1 CCNB1IP1 KCNC4 PSMB5 SLC36A4 C18orf32 NUBP2 ZNF438 TUBA4A DNPEP PLEKHH2 DTX1 TACC3 PEF1 NFIC ENO1 RANGAP1 ECHDC2 NTRK2 LIN7B ALDOA ZNF574 SBF2 C17orf58 CNTROB RTKN2 HPCA SETD4 MPZL3 ARL2 ASNS IRF2BPL TMEM106C CHRM2 ANKRD63 DZIP1 KCNA1 DAB1 ZDHHC20 DAB2 PRUNE2 ALKAL2 ENKD1 PHIP NOL3 CDKN1C ACOT13 SLC17A7 WBP2 ORAI2 PTRHD1 MGAT1 CEP164 PPP2R3B CNPY1 EEF1AKMT1 ATP8A1 UTP14C CCK ATXN1 HUWE1 SLC25A3 PSMG4 DDOST CKB TJP2 DPM2 MLH3 ELAC2 CLPTM1L TMEM14A CLCN6 PDGFRA PPP1R16B TOMM40 ALPK1 SNX3 VILL NLK EEF1A2 INF2 PNISR PPME1 CAPZB AASS TSSC4 MRPL17 TOMM34 FOXN3 ANGPTL6 CAND2 MGST1 LAMTOR4 CCDC124 UBE4B AZIN1 HAPSTR1 ECSIT ITIH3 PEBP1 RASSF4 FLOT2 SMIM1 NRGN CLEC2L DNM1 USP11 IWS1 DAAM2 NT5M BASP1 PHC2 KCTD12 ARL10 PKD2L1 LXN CHMP2A ZNF490 FLNB GFAP SLC44A1 PITHD1 TAF9 NANS TXNRD3 CDK5R2 GRM2 PCDH9 HMGB3 PRSS36 MPST CLSTN2 PLD3 ATP6V1E1 ST3GAL2 SLC39A2 TMEM255A SFXN1 CZIB TDRD1 CRLF2 DUSP8 AGAP3 ZNF716 CDC45 STUB1 MYH7 BOLA1 WNT4 PSD4 SNCG CAMK1D GNL1 RBMX CCNDBP1 TFDP2 CCDC87 INO80 TAF9B MAP2K1 SPR TMEM250 AACS CENPM OSBPL1A NDUFS8 PLXNB3 RTN4R RRAGB AKT2 SLC22A17 ZMAT3 LINGO3 NPY PYROXD2 GFRA4 PAPPA PLXNA4 SDHB BSG GMPR PWP2 EMG1 CALM3 KCNJ16 ABCA8 PIH1D1 CYB561 GTF2H4 CRIP2 CHMP5 CLTB PPIF PAN2 ODC1 ATP6V0D1 BHLHE40 MFGE8 SLC38A1 AK1 BRWD3 RNPC3 ATOX1 LPAR1 NTSR1 ARHGAP26 OLFM1 OCEL1 ITM2C CHDH CDK9 TOR1AIP1 OGT ZNF878 POLR2E ERH TMEM80 DBNL DDX17 TUBB3 GABRD G6PC3 SPRYD3 ITFG2 LASP1 ESYT1 TMEM50A MBOAT2 ITIH5 METTL17 BACC1 TOMM20 BAZ2A RGCC OLA1 GPI CHD8 SLC35H1 MOSPD2 SCD RABGGTA PIANP EEF1A1 CHMP4B NDUFB10 PLPPR3 NBL1 HAGHL CADM4 GRIN2A ACKR1 TWIST1 REEP6 NPTXR TIAL1 TCOF1 RMND1 GPR83 PLIN3 NR1D1 DLG2 RFC2 APOD N4BP2L2 GPR153 RAD51 CCDC86 SCAMP3 RNASE4 PTP4A3 PPFIA3 KCNJ9 C2orf72 IL33 LOXL3 PDE1C ANLN SH3GLB2 NDUFA8 PPP1R3C ZNF354C TCF12 TTC5 SMUG1 PAQR4 ALOX15B P4HTM CD9 KRABD3 ALG1L2 SFPQ SCN2B SEC14L5 CDC37L1 KMT5B EIF4G2 DGUOK BAG1 SYP FKBP1C BAZ2B INCENP JMJD1C NAV1 CCNT2 TRAPPC1 VPS51 ARMCX4 MAML3 RETREG2 PRKAR1B DDO MDH2 BOK BLVRA RLBP1 MSI2 ZBTB26 EPHB6 NPNT CA11 RLIM CDKN1B TET2 DNAJC4 HGS STOML1 PPP1R1A EMSY DMXL1 APBA1 NUDT18 TRIM2 SLC39A7 PLEKHA6 GABRB1 WASHC3 SLC2A13 NEUROD2 LACTB2 PRELID3B TNIK NUMBL PCNA NCOA2 USP40 SHC1 ROBO3 CAPN1 LMO4 TEX14 MCRS1 CCDC61 CIT FGF1 ARF5 REX1BD MMACHC AS3MT MINAR1 DICER1 ROR1 ZZEF1 IER5L MRS2 MEA1 CPNE6 FMNL2 PCM1 GPAT2 RRBP1 RASL11B PIGS MAP1LC3A CLPP UBL7 ADAP1 COA3 PRKAA1 EIF3K RTN1 FGD4 CYTH2 MAN2C1 NOMO3 FAM20C PTPRM TTC3 WDR75 HK1 DGCR6L TRIP12 CCSER2 AP2A1 GADD45G SLC25A23 PROCA1 ZCWPW1 NFS1 KLHDC8A HEXIM1 ALDH1B1 ATRX SLCO3A1 ZNF207 NAT14 TMEM144 WNT9A ALDH1L1 TNNC1 SLC38A3 ANKRD13A GSK3A TCP11L1 SCN1B USP47 COPZ1 NUDT3
Column: 41380_2026_3646_MOESM4_ESM.xlsx-P56_Female_HM-HGNC_symbol

Genes (182): GPR137B DUS3L REST CCNB1IP1 TRIM17 IFT46 MLH3 TMEM144 WBP4 SLC14A1 ZNF362 FKRP CHD8 MRPS5 RAD51 SRP54 DMAC2 CDK9 FAM177A1 EIF5A2 PRUNE2 SPTLC2 FAM163A GRAMD2A SCRN3 CIDEB VANGL1 CSF2RA CRELD1 GABPA PRMT8 DSN1 OGDHL TTC27 AAAS HNMT SLC2A4 RAB11A RNPEP MMACHC CSAD ASS1 PDLIM7 GRAMD1A MAN2C1 AKR1E2 MRPL53 CSF1R PODN TMEM106C THBS4 ADD1 BBIP1 MINAR2 PCDHGA10 ERMARD TNIP2 RASGRP4 HAT1 ARMH4 NASP PADI2 RGS11 CD6 PPP2R3B CHEK2 NOP56 FARP1 TEX14 ISCA2 INPP4A SRSF7 DZIP1 PSMB5 PCDHGA12 SLC5A5 NIF3L1 PM20D1 AMZ2 RIF1 GGT7 CCDC163 DROSHA GTF2H2C_2 SRSF6 DUSP3 ITPR1 CAMTA2 DPP7 TWIST1 GPR50 CHMP2A TAF9 DNAJC4 PFAS METTL17 SIL1 XRCC4 RPL30 DHX34 EZH2 BRWD1 ATG3 TSPOAP1 TDRD1 PCSK6 GDF10 ST8SIA2 CSDE1 HMCES TNC EGFL6 RCBTB2 MYH6 DDO PTGR2 RAB33B LXN PARVA BLVRA RNF17 PAN2 PPP1R3E AS3MT GJA1 ST3GAL2 GCN1 USP11 KRABD3 FICD WDR12 WASHC3 LARS1 CDKN1B SCARB2 ELAC1 PATZ1 GPAA1 SUCLA2 BRME1 LY6E EFTUD2 CDK20 SYNGR3 STAG3 DMP1 TMEM260 SRPK3 PDLIM1 TMEM209 NBL1 PRELID3B CDK5RAP3 AASS ECSIT SMYD5 SLC39A2 HINT3 TTYH1 PHYHIPL SH2D5 CEP63 MIER2 KLHL33 TMEM191C ENTPD4 SEC14L3 CTSB SYNDIG1 CAND2 INO80 RLBP1 HSPD1 NUB1 AKAP8L SHC2 STX16 C14orf39 TRIM71 RIT2 DOK4 PPL
Column: 41380_2026_3646_MOESM4_ESM.xlsx-Hpc_Male_HM-Gene_information; 41380_2026_3646_MOESM4_ESM.xlsx-Ctx_Male_HM-Gene_information

Genes (60): PARVA RGS11 SLC35F4 FPGT ATXN7L2 NAV3 FAM193B RESF1 CSNK2A1 SLC22A8 DYNLT3 LIPA SPRING1 LARS1 DSN1 SNRNP70 MOB3A CERCAM CBARP HNRNPDL ENG NOP16 KPNA4 KLHL33 PITPNM1 PRAG1 MYH6 PDLIM7 XPOT MINAR2 NCK1 FLYWCH2 SV2A ACAA1 DUS3L ZNF699 DENND6A SLC39A2 CACUL1 ZNF362 VANGL1 GPAA1 RTL8C CCDC170 SLC39A14 METTL4 KRABD3 EBF4 GCN1 SLC12A9 RSPH4A BSCL2 GRAMD1A DDX39B USP11 CDK5RAP3 NDUFV1 KCTD21 EHMT2 ANXA8L1
Column: 41380_2026_3646_MOESM4_ESM.xlsx-Hpc_Female_HT-Gene_information

Genes (349): DDX39B APBB1 DNAJC25-GNG10 SLC12A5 TPM1 APH1A PAN2 FPGT GPR137B SV2A ARMH4 SGO2 DDO GBP2 SYNM CAMTA2 DNAH1 GDI1 ZC3HAV1 CAND2 SACK1H HECA GNPDA2 PSMD10 KMT5A KLHL33 ANXA6 ZCWPW1 ENTPD2 TP53 ZSCAN29 UPF2 ADGRE1 TUBA1B PRMT1 DDX10 CBFA2T3 SAMD1 GABPA HEBP1 FUZ TDRD1 GUF1 TUBB2B RBMX AKAP8L SCRN3 ZNF48 NOP16 PATZ1 RAD9A DNAJC4 DMAC2 CORT BSCL2 RAB33B ACHE GCN1 SMC2 VAMP2 RPL37 KCTD21 CFAP97 LCN2 WASHC3 UTP14C RPS4Y2 PARVA MAD2L1 ZNF35 TMEM106C NDUFV1 CSDC2 WARS2 GFY DUSP3 HNMT RAD50 SNX32 DENND6A HSPBP1 SP6 FLYWCH2 TMEM209 ANKRD29 SMC4 CREM XKRX ZNF202 HAUS3 ZNF449 RESP18 SANBR NFYA TUBB CD274 SNX15 RPL4 THBS4 DHX34 MINAR2 TWIST1 RECK EYA4 ARL2 KRABD3 ENTPD4 DSCAM COL22A1 ECHS1 MLH3 ERF SMYD5 VPS41 ANXA8L1 DDB2 MAMSTR TMEM50A SARAF FLOT1 PRUNE2 XPOT PIK3C2B EIF5AL1 LRP8 CBARP CDK9 INIP OSMR PANX2 TM9SF3 BTBD1 HJURP ISOC2 PPP1R3E ACBD5 GNG3 MYH6 FAM151B ICE1 VMAC PCDHGA9 ASL FGGY CRLF2 STAU1 ZBTB37 METTL4 ZNF512 POLR2M AMZ2 ACTG1 GTPBP1 NDRG2 EEF1G SLC35F4 ORC5 TAF9 PARVG ERMARD RBL2 KPTN OGDHL CLCN6 CIDEB APEX1 B4GALNT4 SYNGR3 DET1 DESI2 FCGRT RCBTB2 ITFG2 GPR50 RNF5 CPSF3 TBC1D17 GAA SMIM1 EEF2 ORC4 PRMT3 PCCB TMEM179 UBC EDNRB TRIM71 YY1 SPATA13 ZSWIM6 ZBTB41 PRELID3B MMAB CASP8AP2 SPSB3 EGFL6 KCTD9 AEN RPS8 GRAMD1A EIF5A2 ZNF280D ZNF821 CACUL1 BMPR1B OBSCN IGLON5 PKM FRA10AC1 RRM2B ZNF580 MAST3 ITIH3 CCDC163 EBF4 CDK5RAP3 PDXDC1 PITPNA CROCC PLEKHB2 SAMHD1 RPL3 ZNF780A HNRNPA1L2 DZIP1 SUPT16H ENG RAB6A SIRT3 PPIA CTSB ORMDL1 SMYD2 BPNT1 PPP1R10 CCNB1IP1 DUS3L NBDY RTL8C TSGA10 BTBD16 PLEKHO2 MAN2C1 TRIM39 HSPD1 CFL2 SYT5 FTL PITPNM1 TRAM1L1 PRRC2A DDX24 SFXN1 ADCK5 SCAF1 ANP32B HMGN2 CHD8 LY6E ZNF362 TRIM17 KCNJ4 SCAMP3 PPP2R3A DDHD1 MEIS3 C2orf69 GDF10 H2AC25 TMEM144 AS3MT USP11 DPP7 SUV39H1 REEP4 ZNF670 OLA1 USP2 PCDHA9 USP12 PMVK LAG3 INO80 IFT122 PLEKHN1 FDPS CDKAL1 RGS11 DDX25 PTPN12 DDIT3 CSNK2A1 SLC5A5 NOL4L FYRD1 TIPARP HMGXB4 IPO11 ECSIT CSAD NIF3L1 CRELD1 ATXN7L2 SLC12A9 SNAP29 FBXO45 MTFP1 DCAKD ZBTB4 ERLIN1 CIRBP RTL3 EIF4E2 WWOX DTX3 RASL10B PFKM ERGIC2 EFNB1 ACVR1C RNFT1 PCDHGA12 NSUN2 METTL17 EIF4A1 SMIM45 USP35 TACC3 PANK4 DSN1 GNPNAT1 ENDOV RNF32 PCSK6 HSDL2 PDLIM7 CTSA SCRN1 SLC39A2 AGBL5 GBA2 SKI PNCK NRDE2 NSRP1 SPOP VRK3 NBL1 TTC9C
Column: 41380_2026_3646_MOESM4_ESM.xlsx-Hpc_Female_HM-Gene_information

Genes (8): USP11 PIK3CG PDGFRA CCDC34 CCL21 ZMYM1 PPP6R2 PYROXD2
Column: 41380_2026_3646_MOESM4_ESM.xlsx-Ctx_Male_HT-Differential_expression_analysis_was_carried_out_using_DESeq2_with_pairwise_comparison

Genes (9): UBTF ABCF1 MLH3 KDM6A S100A9 PPM1G CHMP2A ZNF329 LLPH
Column: 41380_2026_3646_MOESM4_ESM.xlsx-Ctx_Female_HT-Differential_expression_analysis_was_carried_out_using_DESeq2_with_pairwise_comparison

Genes (757): MRPL53 CAPRIN1 FTL NCOA4 ROCK2 DNAJB14 IL34 YDJC RPSA RNF114 GSPT1 FAM20B NME3 GPR83 PPP3R1 UROS COQ2 TRIM17 CPSF7 UBAC2 CAPN10 ASL FUNDC1 NSUN3 RARA NDUFA3 CBFB L3MBTL2 ASB1 RPS21 ACBD3 MYH6 RPS3 ACBD4 HNMT LMAN2L FKRP ACE C2orf81 WNK3 RNASE4 RPL37 SHOC2 SHC1 DNAJA1 AKAP8L MORF4L1 CPSF1 KCTD13 MN1 SMTN DMWD SKIL RPS4Y2 CD6 RPLP1 BTBD6 STX12 INTS12 NDST2 CHAC1 DKKL1 MYL6 RPL8 ITPA EPN1 WARS2 RAB15 OLFM3 LRRC4 CYP2D7 GLOD4 CTIF NIF3L1 SDHD PHPT1 MYOM3 CTSS CA4 COL22A1 MORN4 SEC31A CHCHD1 NDUFB11 UQCC4 NDUFA13 UVSSA LIMD2 HBD RPS9 DTX3 C1QC ATN1 UBE2J1 SPRED2 CDO1 POLE4 CNTN6 PALS2 ECHS1 RASAL3 DDO PPP1R14B STAU2 SRSF6 PRRT2 KLC2 CEP290 MANSC1 SMARCC2 SEC23IP UBXN10 RPS27A PARN RAD17 SNRNP48 HEXB CNTLN PKHD1L1 DAG1 PANK4 TTC39B UTP14C OLFML3 METTL4 CUEDC2 CCHCR1 CPNE7 PTPA TAX1BP1 MAZ LEMD1 GCDH LDHD RNF112 MRPL33 ZMIZ1 MICOS13 APBB1 PRELID3B ATP11C TSPAN17 GLUD2 LYPLA1 CLINT1 SEC63 APC MAPK8IP1 OPRD1 SIK3 PRR22 MIB1 CLVS2 ZNF654 TRIM39 AEBP2 RASGRP1 STK3 KRABD3 EBPL ARL2 PCBP4 MCOLN1 CSNK1G3 GNPTG ARR3 VCPIP1 DHX35 ACBD5 PLEKHN1 MBD3 RPS14 RIC8A ARID4A IDNK PROCA1 NKRF LRRC8C PMVK JPH4 TTC5 NAP1L5 STAU1 OSBPL2 ZSWIM5 MGST1 CGGBP1 RPS25 TBC1D5 RPL27A DDHD1 DDN SYNJ2 YY1 NUTF2 RGS11 CSNK2B CFAP70 RPS7 SYNGR3 GOLPH3 CLCN3 GRAMD2A SEMA4G RPL28 PAN2 LYSMD3 RMDN2 MUS81 DYNC2I2 COX6B1 RPS19 PLK4 LZTFL1 TXN2 IDO2 CCNL2 RAB3D GPR68 ATP6V0B GAD2 MAK16 MED14 PALS1 BRCC3 POM121C PNP PODN RPS15A CIP2A MLH3 SYNM CIDEB SHISA5 RXYLT1 ZNF512B CBLL1 RO60 ZFP92 NPTX1 CDK9 SAR1B RNASEH2A AKR1A1 TREM2 CEP63 CNEP1R1 VGLL4 CHMP2A CCL27 PHYHIPL JPT1 ENOX2 CYP11A1 CLDN12 UBR4 MIMS1 EML1 HCLS1 ECSIT PRDX2 ST3GAL2 GCLM CFLAR EIF4E TCEAL1 HNRNPL DNAH1 SENP3 CHD8 CA8 SACK1H METTL17 BUB1B LRRC73 STIM2 HDAC10 PIP5K1B UBXN11 THUMPD2 BRCA1 TBCB MAN2C1 SLC25A17 PODXL2 SCAF11 RASL10B CORT LXN HBA2 TPP2 RBMX ACOX3 ZCWPW1 RNF5 TUBB2A ABCB6 HES6 KIRREL3 EIF3A NLRP3 MINAR2 BCL11A MAD2L1 CST5 GPI LZIC ARFGAP2 TUBB2B CFL1 ZMYM2 TMF1 RPL23A QRSL1 CDK5RAP3 PATZ1 NLN C12orf57 IL11RA ZSWIM4 WWOX TDRD1 SPARC DDTL UBE2G1 PCDHGA9 KLF11 TMED1 HDAC11 GTPBP6 UNC119B CUL5 BBIP1 FBXL6 TMEM35A TMEM260 AQR CHRNA4 PLPPR5 NUDT12 RINL PADI2 GATC PNCK BLOC1S2 TPGS2 DNAJC3 TLCD5 NDUFB1 PPT2 PRSS16 MMACHC TMEM106C ANKRD45 DUSP14 CIB2 CHAC2 RENBP ZNF106 HSPB3 NCAPG2 SF3B6 RACK1 UCK2 GRAPL CFAP97 PSMD12 EGR3 RPS8 TCAP GRM4 CTBP1 RRM2B MRPS28 TCN2 TMEM14A BLOC1S1 NUDT16 MRPL19 IFI27L2 MTA3 FST CHP2 IFIT3 SUV39H1 TMEM209 DNM1 CSPG5 RTF1 RPS2 RAB40B USP11 SELENBP1 EML2 UQCRQ DNM3 NCKAP1 HADHB BCL2L2 EIF4A1 ZBTB7A TTC38 ZNF362 GRIP2 UBE2L3 FAM163A TRPC7 MAP1LC3A EEF1B2 NR6A1 ABCA7 KCNK4 CCDC107 ZNF438 AASDH GDPGP1 OTUD5 EXTL2 RBPJ CRELD1 MAPK7 BHLHE40 NAA30 TSEN34 POFUT3 KDM8 ACAA1 CA10 CRPPA ARHGAP33 FDX2 PTBP3 LMCD1 GIGYF1 PLIN3 CHRM2 KPTN EYA4 ALOX15B SLC14A1 ANP32B NRXN3 PPP2R2C ATF5 HFE NR2C2AP PCDHGA12 PPIA DAZL DNAJC4 MMS19 PLA2G15 EPB41L4B ZBTB33 MGME1 FCRL2 RPL39 PLEKHB2 RPL31 SPP1 PANX2 TMIE ECH1 RPL9 H1-2 CAND2 SMAP2 NINJ1 USE1 MAP2K5 ATG3 PRDX1 COXFA4 SMIM45 TAF9 LSM4 TM2D2 PCGF3 MIDN RPP25L MTFP1 HMGN1 BRAP RNF220 TRIM66 UBL7 SALL2 RPS20 CHML APRT PDLIM7 CLVS1 TMEM223 SCN2B SAP18 VPS8 TMCC1 HEBP1 TMEM160 CEP20 CHST12 POMGNT1 OAZ1 NAGK DDAH2 PPP6C CHGB CATIP IMP3 CDYL GABPA POLR1D LYRM1 KLHL33 HMGB3 IRS2 ZNF778 PUM1 BRD10 RPL10A USP43 HAT1 MRPL54 CCL21 MAMLD1 SLC39A2 STK39 STRN EEF1A1 ADAM15 SH2D3C PCLO SLIRP ORAI2 RPL17-C18orf32 SYNPO ECE2 PRAG1 MON1B DENND6A SPOUT1 COMMD2 C1R PEA15 EMB SSH2 RPL41 PPIL4 MYH7 TMED5 SMYD5 ALDH4A1 AASS ADD3 SCRN3 PDGFRA NAA16 ZDHHC6 TNKS2 SYNJ1 MAP3K13 DUSP4 CCDC181 API5 WDR83 DUSP7 HJURP IK RNF170 MAST3 GIPR MXD4 RASA1 CLU CNTD1 UBN1 PRMT1 TMEM50A FAM163B FECH DACT3 FBXO41 TCOF1 TOX4 TYROBP TMEM119 ATP5ME WDR97 SLC7A7 EIF5AL1 DCAF10 MARCKSL1 POLR2F SCAND1 ST18 SPATA24 COX7B TTLL5 TSG101 SLC25A34 OARD1 ATG4C SPOP KIAA1217 AGPAT4 TMEM256 ENTPD4 ZNF707 ZNF316 CKS1B RBP1 COX7A2L AKR1C4 RECK NDUFB7 ARHGEF11 HAPLN3 MRPS16 STX16 PNPLA3 BSCL2 PBXIP1 GPAA1 MRRF SNRK NDUFA1 EGFL6 RALBP1 CANX AMDHD2 TPI1 CCDC92 DNM1L WBP2 SDHC ZNF844 HBB CCDC142 H2AC25 TPCN1 SLC66A2 TRIM37 CTXND1 EIF1 DNAJC21 RPL22L1 SRSF9 PITPNB DROSHA SNRPG SPRED1 MED28 MPND SERF2 PCBP3 CASZ1 ANTKMT GNG3 CDNF RPS15 PITPNA BCL2 CELSR2 ATRN EIF5A2 PRELID3A RPS5 LHPP RTL8C E2F2 LRRC49 KCTD1 PYROXD2 RPL11 RPL13A SOCS6 DUS3L WWP2 U2AF2 TCTA ZFR ZBTB45 LRRC2 SCAF8 KIFAP3 FBXO45 BRME1 PUM2 PSME3IP1 PARVA RNF38 RPL37A SEMA3E TRAF3IP3 SMARCD3 MID1IP1 EBF4 PLIN2 FAU VANGL2 PRRG2 AP3M2 SMARCA4 DPYSL2 CTSO GRAMD1A SHLD2 HEXIM1 NAP1L2 C14orf132 COX8A SIRT3 SLC2A9 CHP1 MFSD8 HSPA5 NKAIN4 MPHOSPH8 FLRT1 C19orf25 FXYD2 EEF1G CSAD C19orf12 TOMM7 SAMD4B MAP3K10 RRAS2 EGR1 WEE1 CAB39 ACAT2 LNPEP PFDN5 TRIB2 MAP7D2 AS3MT UBE4A NGDN SACS CACNG8 SLC25A39 ZNF580 LCA5 ZCCHC7 BLVRA CERT1 RPS29 SHC2 DRAP1 RTEL1 RPS6KL1 EPB41L5 BRSK1 ETFRF1 RIT2 TNNT2
Column: 41380_2026_3646_MOESM4_ESM.xlsx-Ctx_Female_HM-Gene_information

Genes (17): DLK2 HSPA1B ATP2B4 SLC26A8 ANPEP RASA1 CTPS1 LRIG2 ENTPD4 SEMA4A TTC7A CDH24 TMEM74 ST6GALNAC2 BRD9 NTS TRPC3
Column: 41380_2026_3646_MOESM4_ESM.xlsx-Str_Male_HT-Differential_expression_analysis_was_carried_out_using_DESeq2_with_pairwise_comparison

Genes (32): IGF2R PCNA MYH6 CCNB1IP1 GABPA NABP2 MAD2L1 SLC26A8 REPIN1 LIN28B MGST1 EEF1A1 CCDC163 ZNF438 PABPC4 HPS1 LRRC3 TFAP2B GDF1 PAN2 RACK1 CHD8 PCYOX1 SPINT1 TWF1 KLHL33 CA8 PRELID3B DUS3L RRM2B ANO6 ENTPD4
Column: 41380_2026_3646_MOESM4_ESM.xlsx-Str_Male_HM-Gene_information

Genes (6): GDF1 NCOA4 SPATA31F1 SLC44A2 PPP1R3E PODXL
Column: 41380_2026_3646_MOESM4_ESM.xlsx-Str_Female_HT-Differential_expression_analysis_was_carried_out_using_DESeq2_with_pairwise_comparison

Genes (25): MAD2L1 LRRC2 EGFL6 KLHL33 SPATA31F1 DUS3L GPAT2 UTP14C PCYOX1 CHD8 OSGEP PCCB MYH6 ENTPD4 PPP1R3E FKRP TINF2 RIDA MPZL2 LIN28B PISD REPIN1 CDK5RAP3 AGBL5 USP11
Column: 41380_2026_3646_MOESM4_ESM.xlsx-Str_Female_HM-Differential_expression_analysis_was_carried_out_using_DESeq2_with_pairwise_comparison

Paper: PMC13569427
